Paper: PMC3878494
Gene lists read by software from the paper's tables and supplementary files (Rummagene). Names were converted to human gene symbols, whatever the organism studied; row order is not kept.

Column: 1471-2164-14-894.nxml--Gene_symbol
Caption: animals. Sparse partial least square regression (sPLS) [21,22] and regularized canonical correlation analysis (rCCA) [2**3**]  Specificity, sensitivity and area under the curve of the 11 identified candidate biomarkers by testing a validation populationRALGDSGATMSCARB1ALOX12GNLYFASLGDDIT4GZMBCTSGKLRG1CX3CR1
Genes (11): ALOX12, CTSG, CX3CR1, DDIT4, FASLG, GATM, GNLY, GZMB, KLRG1, RALGDS, SCARB1

Column: 1471-2164-14-894-S12.txt--HUMAN_GENENAME
Caption: DE genes were identified between groups with contrasted CD4-/CD8+ counts (Table 2; Additional file **12**)  Additional file 12Differentially expressed genes in animals with contrasted CD4 - /CD8 + cell counts  Click here for file
Genes (49): ACSBG1, ADGRG1, ALOX12, ANXA1, ARSB, ARVCF, ATP5IF1, CENPM, CLDN3, CPSF1, CTSG, CX3CR1, FASLG, FBXO9, FUT3, GNLY, GPR17, GTPBP2, GZMB, HHATL, KCTD12, KIRREL3, KLRG1, LAMA3, MRGPRF, MRPL50, MRPL54, MSH5, MTFMT, MZF1, NCR1, NELFE, NFATC4, NOS2, NOX5, OAZ1, PAK1, PEX14, PSMD1, PTDSS1, PTEN, RNF31, SLCO3A1, SPRR1A, ST3GAL3, TAFA5, TEDC2, VAV1, VPS29

Column: 1471-2164-14-894-S10.txt--HUMAN_GENENAME
Caption: was significantly DE between animals with extreme phagocytic capacity (Table 2 and Additional file **10**)  Additional file 10Differentially expressed genes in animals with contrasted phagocytosis capacities  Click here for file
Genes (1175): ABCA3, ABCB1, ABCB11, ABCC10, ABCC2, ABCF1, ABCF3, ABCG2, ABHD11, ABHD16A, ABHD4, ABLIM1, ACACB, ACAD8, ACADSB, ACOT8, ACR, ACRBP, ACSL3, ACTA1, ACTA2, ACTB, ACTC1, ACTR1A, ACTR2, ACTR3, ACVR1, ADAM12, ADAM9, ADAMTS2, ADD3, ADGRG1, ADGRL3, ADIPOQ, ADORA3, ADRB3, AFP, AGFG2, AGO2, AHSG, AKR1D1, AKT1, AKT2, ALAD, ALB, ALDH4A1, AMBP, AMD1, AMOTL2, AMY2B, ANAPC15, ANAPC5, ANG, ANGEL2, ANGPTL2, ANKRD45, ANPEP, ANTXR2, AOAH, AP1G2, AP1S2, AP3M2, APLP2, APOC3, APOD, ARAP1, ARF6, ARHGAP1, ARHGAP5, ARHGDIA, ARHGDIB, ARHGEF1, ARHGEF10L, ARHGEF17, ARHGEF2, ARHGEF3, ARHGEF4, ARHGEF7, ARIH2, ARL13B, ARL4A, ARL4C, ARL6IP6, ARMC1, ARMCX6, ARPC1B, ARPC4, ARRDC4, ARSL, ASAH1, ASGR1, ATF4, ATP13A1, ATP2A3, ATP4A, ATP5F1B, ATP6V1G2, ATP8A1, B3GALT4, B4GALT3, BAG6, BAX, BBS2, BBS4, BCAM, BCAR3, BCL6, BCL7C, BCR, BGLAP, BIN2, BLMH, BMP1, BMP4, BPIFA1, BRD2, BRD4, BRD9, BSG, BST2, BTG1, BTG2, BTNL3, BUB1B, C1GALT1, C1QB, C1QC, C1QTNF6, C1S, C1orf116, C1orf210, C2, C3, C4B, C4BPA, C8A, CACNA2D1, CACYBP, CADM1, CADM3, CALHM2, CALU, CAMK2A, CAMKK2, CAMTA1, CAPNS1, CAVIN1, CBLB, CCDC12, CCDC124, CCDC88C, CCDC93, CCK, CCL16, CCL18, CCL25, CCL4, CCN1, CCNB2, CCND1, CCND3, CCNL2, CCR5, CD1D, CD2, CD247, CD34, CD36, CD38, CD3D, CD3E, CD3G, CD53, CD68, CD74, CD86, CD8A, CD8B, CD9, CDC42, CDCP1, CDH11, CDH6, CDKN3, CDSN, CELF2, CEP135, CERS2, CERS3, CHCHD1, CHCHD5, CHD3, CHEK2, CHMP5, CHN1, CHTF18, CIC, CIT, CITED1, CKM, CKMT1B, CLCA1, CLDN22, CLDN23, CLDN3, CLEC3B, CLEC4A, CLIC1, CLK3, CLN3, CLSTN3, CLTA, CMTM7, CMTM8, CNDP1, CNN2, CNOT4, CNPY2, COG2, COL14A1, COL16A1, COL1A1, COL1A2, COL4A1, COL4A2, COL5A1, COL5A2, COL6A1, COLEC12, COPS6, COPZ1, CORO6, COX6B1, CPB2, CPLX2, CPT2, CPXM1, CPXM2, CRIP2, CRLF3, CRTAP, CRY2, CRYAB, CRYBA1, CSF3, CSK, CSNK2A2, CSNK2B, CSTF2, CSTF3, CTNNA1, CTNNAL1, CTSD, CTSF, CTSG, CTSK, CTSL, CTSV, CTSW, CUL7, CUTA, CX3CR1, CXCL12, CXCL13, CXCL14, CXCL16, CYB561D2, CYB5A, CYFIP1, CYP11A1, CYP17A1, CYP2C19, CYP2E1, CYP3A4, CYP46A1, CYP51A1, CYTH1, DAPK1, DAPK2, DCAF12, DCHS1, DCN, DCTN5, DCX, DDA1, DDB2, DDIT4, DDR1, DDR2, DDX23, DEDD, DEFB103A, DENND2B, DGCR2, DGKZ, DIRAS2, DIS3L, DKKL1, DLC1, DLG5, DMBT1, DMD, DMPK, DNAJB1, DNAJB12, DNPH1, DOCK1, DOCK5, DOK1, DOK2, DOLK, DPEP1, DPY30, DPYSL4, DST, DSTN, DUSP1, DUSP18, DUSP22, DXO, EBAG9, EDNRB, EEF1A1, EEF1B2, EEF1G, EEIG1, EFHC1, EFHD2, EFNA1, EFS, EGFL8, EGR1, EHF, EIF3E, EIF3G, ELL2, ELMO3, EMILIN1, EML4, EMP3, ENPEP, ENPP1, ENPP2, ENTPD5, EOGT, EPAS1, EPB41L2, EPB41L3, EPN2, EPPIN, ERAL1, ERLIN2, ESAM, ETS1, EXOC2, F11R, F12, F13A1, F2, F8, F9, FABP1, FABP6, FADS1, FAH, FAM110A, FAM204A, FAM3B, FAM3D, FASN, FASTKD4, FBLN1, FBN1, FBXO32, FCGRT, FCSK, FEN1, FERMT2, FGD1, FGFR3, FGG, FKBP1A, FLNA, FLT3LG, FMNL1, FMO1, FMOD, FN1, FNDC3B, FOS, FOXP1, FST, FSTL1, FTCD, FUBP1, FUS, FUT1, FYN, G3BP1, GAB2, GABBR1, GADD45A, GALNT2, GAMT, GAS6, GATA6, GATAD2A, GATM, GBE1, GBP1, GBP2, GBP3, GBP4, GCSAM, GDAP1, GDE1, GDI1, GFER, GIMAP4, GIMAP5, GIMAP6, GKAP1, GLRX5, GLT8D1, GMEB1, GMFB, GNA11, GNAQ, GNLY, GOLGA7, GPANK1, GPD1, GPRASP2, GPRC5C, GRAP2, GREM1, GRID1, GRK6, GRN, GSG1, GSTA1, GSTA2, GSTO1, GTF2A2, GUCA2B, GYPB, GZMA, GZMB, GZMH, GZMM, H1-10, H2AC6, H4C11, HASPIN, HBEGF, HCST, HDAC1, HDAC5, HDAC9, HEATR5A, HEBP1, HERPUD1, HEY2, HIF1A, HIGD1A, HIKESHI, HIVEP2, HLA-A, HLA-DMB, HLA-DQA1, HLA-DQB1, HLA-DRA, HLA-DRB1, HNF1B, HNF4A, HNRNPA2B1, HNRNPD, HNRNPF, HNRNPK, HOMER2, HP, HPN, HSD17B14, HSF2BP, HSF4, HSPB1, HSPB8, HSPG2, HTATSF1, IDH1, IER2, IER3IP1, IFITM3, IFNA5, IFNAR2, IFNGR1, IFNGR2, IFT140, IFT172, IFT22, IFT43, IGFBP1, IGFBP3, IHH, IKZF1, IKZF2, IKZF3, IL10RA, IL12RB1, IL13RA1, IL18, IL2, IL20RA, IL2RB, IL2RG, IL6, IMMP1L, IMPA1, INHA, INHBA, INPP5F, IPO5, IPPK, IRAK1, IRAK4, IRF1, IRF2BP1, IRF2BPL, IRF6, IRX3, ISM1, ITGA4, ITGA6, ITGAD, ITGB1BP1, ITGB2, ITGB4, ITGB7, ITGBL1, ITIH4, ITPRIP, JAK1, JAK3, JAM3, KCNIP2, KCNQ5, KDM4B, KDM5B, KHK, KIF1B, KIF1C, KIF21A, KLF1, KLF2, KLF3, KLF5, KLHDC8B, KLKB1, KLRG1, KLRK1, KMT5C, KPNA4, KRR1, KRT18, KRT19, KRT8, KTN1, KYAT1, LACTB2, LAD1, LALBA, LAMA2, LAMA4, LAMB2, LAMC1, LAMTOR1, LAPTM5, LAX1, LBH, LCK, LCP1, LDHC, LECT2, LGALS3, LIFR, LILRB4, LMNA, LOXL4, LPIN2, LPL, LPXN, LRBA, LRCH4, LRFN4, LRFN5, LRIT1, LRRC45, LRRC71, LRRFIP1, LRRN1, LSP1, LST1, LTA, LTA4H, LTBP4, LTBR, LTF, LY6E, LY6G6D, LY86, LY9, MADCAM1, MAGEC1, MAGI1, MAMDC4, MAN2A2, MAN2C1, MAOA, MAP2K2, MAP4K1, MAPK13, MAST3, MBD1, MBIP, MBP, MBTPS1, MCCD1, ME3, MED1, MED15, MEF2C, MEF2D, MEGF11, MEGF9, MELTF, METTL17, METTL21A, MFAP4, MFAP5, MFNG, MIB1, MIF, MIOX, MIPEP, MLH1, MMP14, MMP2, MMP3, MMP7, MMS19, MOG, MPIG6B, MPZL2, MRC1, MRPL20, MRPL4, MRPL50, MRPS18B, MRPS22, MRTFA, MS4A5, MSH5, MSTO1, MSX2, MT3, MTCH1, MTDH, MTFR1L, MTMR6, MTURN, MUC12, MUC17, MUC2, MVB12A, MYBPC2, MYH10, MYH11, MYH3, MYL1, MYL4, MYLK, MYO18A, MYO6, MYO7A, MYOZ1, MYPN, MZF1, NAA40, NADK, NCBP2, NCKAP1, NCSTN, NDRG2, NECAP1, NECTIN1, NEK6, NEO1, NEU1, NFATC1, NFATC2, NFATC4, NFE2L1, NFKB1, NFKBIA, NFKBIL1, NIP7, NKG7, NKIRAS2, NKX2-3, NLGN2, NLRP10, NMU, NOMO1, NOP56, NOS2, NOTCH4, NPTN, NR0B1, NR2F2, NR4A2, NRF1, NRP2, NSFL1C, NTNG2, NUDT14, NUDT22, NUDT5, NXF1, NXNL2, OBSL1, OCLN, ODF1, OGFOD1, OPTC, ORAI3, ORM1, ORMDL2, OS9, OSCP1, OVGP1, OXCT1, PAAF1, PABPN1, PADI6, PALLD, PAM, PANK4, PARVG, PAX8, PBX3, PBXIP1, PCBP4, PCDHGB2, PCNX3, PDCD2, PDCD6IP, PDE7A, PDGFRB, PDXK, PDZK1IP1, PELI1, PER1, PERP, PFKP, PFN1, PGLYRP3, PGS1, PHF23, PHPT1, PI3, PI4K2A, PIGO, PIGR, PIK3R2, PIN4, PKIG, PKP1, PLA2G1B, PLA2G3, PLA2G4B, PLAC1, PLEKHJ1, PLP2, PLPP3, PNN, POFUT2, POGZ, POLR1A, POLRMT, POR, POU2F2, PPARD, PPIA, PPIH, PPM1M, PPP1CC, PPP1R11, PPP1R12A, PPP1R16B, PPP2CA, PPP2R1A, PPP2R5B, PPP4R3B, PPP6R1, PPP6R2, PPP6R3, PRADC1, PRC1, PREX1, PRF1, PRKAA2, PRKACB, PRKCB, PRKX, PRMT1, PRMT5, PROM1, PROM2, PROS1, PRPF38B, PRPF4, PRPF40B, PRPSAP2, PRR3, PRRC2A, PRSS16, PSD4, PSMA2, PSMA8, PSMB10, PSMB8, PSMB9, PSMC1, PSMD1, PSME1, PSPH, PTDSS1, PTMA, PTP4A1, PTPN21, PTPN22, PTPN6, PTPRC, PTPRD, PWWP2A, PYGM, RAB3A, RAB40B, RAB5C, RABGAP1L, RABL3, RAC2, RACK1, RALB, RAP2B, RARB, RASAL2, RASGEF1A, RASGRP1, RASGRP2, RBBP6, RBM14, RBM17, RBM4, RBMS1, RCAN1, RDH16, RDX, RECQL4, RELB, RELN, RET, RFX4, RGL1, RGL2, RGS2, RGS3, RGS5, RHOA, RIPOR1, RNF125, RNF13, RNF220, RNF26, RNF39, RNPC3, RNPEPL1, ROR1, RORA, RORC, RPAP2, RPL15, RPL23A, RPL29, RPL39, RPL7A, RPRD1A, RPS14, RPS16, RPS18, RPS27, RPS3, RPS4X, RPS5, RPS6KA5, RRAGC, RRAS2, RRBP1, RTCB, RTN4, RUNX1T1, RUNX3, S100A10, S100A2, S100A6, SAA4, SAMD1, SAMHD1, SBF1, SCAMP3, SCAP, SCARA5, SCARB1, SCCPDH, SCD, SCHIP1, SCO1, SDCBP, SEC31A, SEC61B, SEC62, SEC63, SECISBP2, SELENBP1, SELENOK, SEMA3C, SEMA4D, SEMA5A, SERPINA1, SERPINA3, SERPINA7, SERPINF2, SERPINI2, SF3B5, SFTPA2, SH2D1A, SH2D1B, SH2D2A, SH2D3C, SH3GL1, SH3KBP1, SH3RF2, SHC1, SHLD2, SIGIRR, SIGLEC1, SIGLEC11, SIGMAR1, SKIC2, SLA2, SLC12A3, SLC12A4, SLC15A1, SLC22A7, SLC25A4, SLC27A4, SLC2A6, SLC36A2, SLC39A7, SLC44A4, SLC46A2, SLC4A3, SLC51A, SLC5A1, SLC5A11, SLC5A6, SLC61A1, SLC6A15, SLC75A1, SLC9A2, SLC9D1, SLX1B, SMAD3, SMARCA1, SMN1, SMPD2, SMTNL2, SNX21, SORD, SORT1, SOX17, SOX9, SP1, SP110, SPARC, SPARCL1, SPHK1, SPINK5, SPINT1, SPP1, SRC, SREBF2, SRL, SRRM1, SRRM2, SRSF1, SRSF11, SRSF2, SRSF3, SSH1, SSR4, ST8SIA2, STAT5A, STAT5B, STAT6, STAU1, STC1, STK11, STK38, STK38L, STMN2, STON2, SUMF1, SUMO2, SUN2, SYNCRIP, SYNE1, SYNGR1, SYNGR2, SZT2, TAB1, TAB2, TAF7, TAL1, TANK, TAP2, TARP, TBK1, TCF12, TDP2, TEK, TEKT2, TEKT3, TEX2, TF, TFR2, TGFB1I1, TGFBI, THBS2, THBS4, TIMM44, TIMM50, TIMP2, TIMP3, TINAGL1, TIPARP, TIPIN, TJAP1, TK1, TLE1, TLN1, TMEM101, TMEM120A, TMEM132A, TMEM144, TMEM14A, TMEM248, TMSB10, TMUB1, TMX2, TNC, TNFRSF10C, TNNC1, TNNC2, TNNI3, TNRC6A, TNXB, TOMM7, TOP1, TOP3B, TP53BP2, TP53RK, TPM1, TPO, TPSAB1, TRAF3IP3, TRAF4, TRAP1, TRB, TRIB2, TRIM16, TRIM17, TRIM39, TRIO, TRIP6, TRIR, TSKU, TSPAN15, TSPYL5, TTC3, TTN, TUBA1C, TUBG2, TXN, TXN2, UBAC2, UBD, UBE2A, UBE2C, UBE2E1, UBE2H, UBE2L3, UBL7, UCHL1, UNC119, UNK, UPK2, UQCR10, USP2, USP36, UTRN, UXS1, VAC14, VAMP5, VARS1, VCAM1, VEGFA, VEGFD, VIM, VIPR1, VKORC1, VLDLR, VMP1, VNN1, VPS13D, VPS29, VPS39, VSIG4, VTN, WDHD1, WDR24, WDR25, WDR82, WFDC2, WIF1, WIPF1, WNK2, WNK4, WNT11, XK, XPNPEP2, XRCC6, YAP1, YIF1A, YWHAB, YWHAQ, YWHAZ, ZAP70, ZBTB43, ZC2HC1A, ZC3HC1, ZEB2, ZER1, ZFAND2B, ZFAND6, ZFP36L2, ZFPL1, ZMIZ1, ZMYM3, ZMYND10, ZNF219, ZNF410, ZPBP, ZSWIM3, ZW10

Column: 1471-2164-14-894-S8.txt--HUMAN_GENENAME_of_Diff_genes__fdr_txt
Caption: genes were DE in the blood of pigs with contrasted IL10 levels (Additional file **8**)  Additional file 8Differentially expressed genes in animals with contrasted in vitro production levels of IL10  Click here for file
Genes (610): ABCA1, ABCB1, ABCC1, ABCC9, ABCF1, ABHD11, ABHD16A, ABI3BP, ACAD10, ACD, ACKR1, ACOT8, ACR, ACSL5, ACTC1, ACTR2, ADAMTS12, ADAMTS17, ADCY4, ADGRE3, ADGRG1, AFTPH, AIF1, AIP, AIRE, AKT1, ALDH1A1, AMMECR1L, AMOTL2, AMPD2, ANK1, ANKZF1, AOAH, APBB1, APH1A, APOD, APPBP2, ARFGAP3, ARHGEF1, ARHGEF2, ARL13B, ARL3, ARL4C, ARMC10, ARPC1B, ARPP19, ARRB2, ARRDC4, ARSA, ASB3, ATAT1, ATG3, ATG4D, ATP13A2, ATP1B1, ATP2B2, ATP5F1E, AUP1, AURKA, AVPR1A, AXL, B4GALT5, BAD, BAG1, BAG6, BAP1, BATF2, BAZ1B, BCAP31, BCKDK, BET1L, BGLAP, BGN, BLCAP, BMP2, BNIP1, BRPF3, BTG1, BTN1A1, BTN3A3, C1orf116, C2CD4B, C4A, C4BPA, C9, CABYR, CALCA, CALCB, CALHM2, CARD14, CASKIN2, CAV1, CBFB, CBLB, CBS, CCDC120, CCDC51, CCDC88C, CCHCR1, CCN6, CCND3, CCNE2, CCR1, CCT7, CD209, CD38, CD48, CD70, CD8A, CDH4, CDHR1, CDHR2, CDK10, CDKN1A, CENPO, CEP76, CFL2, CHRNE, CIAPIN1, CIBAR2, CKAP5, CLDN10, CLDN15, CLEC1A, CLIC1, CNKSR1, CNNM3, CNR1, COASY, COL1A2, COL3A1, COL4A6, COL5A1, COL5A2, COL7A1, COL8A1, COLEC11, COPZ1, COQ9, CPNE4, CREBBP, CRMP1, CSF1, CSK, CSNK1A1, CST2, CTSB, CTSG, CXCL16, CYB5D2, CYB5R1, CYP11A1, CYP27A1, CYP3A4, CYP4A11, DALRD3, DAPK2, DBN1, DCANP1, DCHS1, DCPS, DDIT4, DDX11, DDX23, DDX56, DEK, DERL1, DGKZ, DHPS, DMBT1, DNAJA1, DNAJC11, DNAJC8, DNPEP, DPM1, DRAM1, DUSP1, DZIP1, EAPP, ECD, EDEM1, EGR1, EHD2, EHMT2, EI24, EID1, ELAVL1, ELL3, EMILIN1, EMILIN3, EML4, ERG28, ESPL1, ESR1, ETNK2, ETS2, EVA1C, EXOC5, FADD, FAM20B, FAM53C, FAP, FARS2, FASN, FASTKD2, FBLN5, FBRS, FBXO44, FCF1, FCGR3A, FCN3, FDFT1, FERMT2, FGB, FGD1, FIGNL1, FKBP4, FKBPL, FLOT2, FOSL1, FOXO1, FOXP4, FOXRED1, FSD1, FUT5, FZD4, G2E3, G6PC3, GALNT2, GATA3, GFPT2, GIMAP6, GIT2, GJA1, GLYCTK, GMEB1, GNL1, GORASP1, GPAT3, GPER1, GRAMD1A, GRK2, GSTM4, GUCY1A1, GUK1, GZMB, H3-3B, HABP4, HAPLN4, HCRT, HDAC5, HIF1A, HINFP, HLA-A, HNF1B, HNRNPR, HPCA, HRG, HSD17B6, HSF4, HSPA5, HSPD1, IDI1, IER2, IER5, IFNL2, IGFBP6, IKZF4, IL10RA, IL12A, IL2RB, IL2RG, IL6, IP6K2, IRF1, ISM1, ITCH, ITFG2, ITGA4, JPT1, JUND, JUP, KCNB1, KCNE1, KCNIP3, KEAP1, KIAA0319L, KIF1C, KIF20A, KIF4A, KLF2, KLF5, KLHL32, KLKB1, KMT5B, KRT17, L1CAM, LAMP2, LAP3, LBH, LBP, LCAT, LCMT1, LDB1, LGTN, LHB, LPP, LPXN, LRP2, LRRC51, LRRC59, LRRC8A, LRRFIP1, LSAMP, LSR, LTA4H, LTB, LTF, LY6G6D, LYRM7, M6PR, MACF1, MAL2, MAN2C1, MAP1A, MAP2K2, MAP4K1, MARK2, MAT2A, MAZ, MBD2, MC5R, MDK, MDN1, ME2, MEA1, MED1, MED10, MED15, MED8, MERTK, METTL21A, MFN2, MFNG, MIGA2, MLLT3, MLX, MMUT, MPRIP, MRPL22, MRPL35, MRPS11, MSH5, MT1A, MUC2, MUC6, MVP, MX2, MYBPC2, MYH4, MYL3, MYLK, MYO10, MYO18A, MYO7A, MYOCD, MYOZ1, NAA10, NAA40, NAA50, NAALADL1, NCBP3, NCOA5, NECAP2, NFIB, NFKBIA, NGB, NID2, NKG7, NKX2-1, NLGN4X, NME1, NOTCH1, NOTCH3, NPPA, NRN1, NT5C3B, NUDT15, OCIAD1, OGG1, OLIG2, OPRL1, OR1M1, ORMDL2, OTUB1, PACSIN3, PADI4, PAFAH2, PALLD, PAOX, PBX2, PCSK7, PDIA5, PDYN, PDZK1IP1, PGAP3, PGLYRP1, PHKB, PHLDA1, PI4KA, PIGA, PIGU, PIK3R1, PIK3R3, PIP4P2, PKIG, PKN1, PLA2G1B, PLAGL2, PLCD1, PLEKHM2, PLLP, PNPLA6, POC1A, POLE3, POLM, POMGNT1, POMGNT2, POMT1, POPDC3, PPFIBP1, PPP1R15A, PRCP, PREX1, PRKD1, PRKX, PROM2, PROS1, PRPF6, PRPS2, PRPSAP2, PRR13, PRTFDC1, PSG4, PSMA3, PSMB8, PSMC2, PSME2, PSME3IP1, PTBP1, PTGER4, PTMS, PTOV1, PTPN23, PTPRM, R3HCC1, RAE1, RANBP3, RANGAP1, RAP1B, RAPGEF1, RASGEF1A, RASGRP2, RASGRP3, RBKS, RCN3, RECQL4, RETREG1, RFX1, RFX5, RGS5, RHBDD3, RHOB, RNASEH2C, RNASET2, RNF216, RNF5, RPP21, RPS6KA1, RSAD2, RSRP1, RUSC1, RWDD1, SAMD14, SARM1, SCNN1A, SDC1, SDC4, SDCCAG8, SDF2, SECTM1, SENP2, SERPINA3, SERPIND1, SERPING1, SERPINH1, SERPINI1, SH3BP2, SH3BP5, SHB, SHISA5, SIGMAR1, SKIC2, SLC12A4, SLC25A22, SLC26A6, SLC35H1, SLC38A1, SLC39A13, SLC41A1, SLC46A2, SLC5A5, SLC7A4, SLC7A9, SLC9A3, SLIT1, SMPX, SMTNL2, SNAP25, SNAPIN, SNRNP35, SNRPD1, SNX6, SORBS3, SPARC, SPATA21, SPNS1, SPON2, SPPL2B, SPRED1, SPTBN4, SREBF2, SRSF1, SRSF5, ST3GAL3, ST6GALNAC4, STAB1, STARD8, STK17A, STK38, STX10, SYDE1, SYPL1, TAP1, TBC1D7, TEAD3, TECR, TEF, TFDP1, TGFBI, TGIF2, THBS4, TIMD4, TIMP4, TIPARP, TLNRD1, TLR5, TLR9, TM9SF3, TMED2, TMEM109, TMEM134, TMEM150A, TMEM176B, TMEM184C, TMEM230, TMEM79, TMEM8B, TNC, TNFRSF21, TNK1, TP53INP2, TPI1, TPP1, TRAF4, TREM1, TRIM17, TRIM3, TRIM39, TRIP11, TSFM, TSPAN16, TTC1, TTLL3, TUBGCP2, TWF2, TXNL4A, UBE2G1, UBQLN3, UCN, USP48, VEGFD, VPREB1, VPS26C, VSIG1, VSIG2, WDR20, WDR45, WIPI2, YJU2, YKT6, ZCRB1, ZDHHC1, ZDHHC12, ZMAT3, ZNF319, ZNF358, ZNF512, ZNF691, ZRANB2

Column: 1471-2164-14-894-S5.txt--HUMAN_GENENAME
Caption: We identified 8**5**  Additional file 5Differentially expressed genes in animals with contrasted in vitro production levels of IL2  Click here for file
Genes (702): ABHD16A, ABRACL, ACTB, ACTC1, ACTR1A, ACTR3, ACVRL1, ADGRE1, ADSS2, AFTPH, AGPAT1, AHSG, AIF1, AIMP2, AKAP17A, AKAP8L, AKIRIN2, ALAD, ALDH16A1, ALDH4A1, ALOX15, AMBN, AMD1, AMH, ANXA1, AP2B1, AP4B1, APLN, APOM, APPBP2, ARCN1, ARF5, ARHGAP1, ARHGEF10L, ARHGEF7, ARIH1, ARL6IP4, ARMCX1, ARMCX6, ARRDC3, ASIC1, ATAT1, ATG101, ATG4D, ATP2A2, ATP2A3, ATP2B1, ATP5IF1, ATP5MF, ATP6V0A2, ATP6V1G1, ATP6V1G2, AURKA, B4GALT1, BAD, BAG6, BAK1, BAP1, BAZ1A, BAZ1B, BCAN, BCLAF1, BHLHE41, BIRC5, BRD2, BRD4, BSG, BTBD2, C10orf88, C2, C5orf15, C8G, CAMK2G, CAMK2N1, CAMLG, CAMP, CAPN1, CAPN7, CAPNS1, CAPRIN1, CASP1, CCAR2, CCDC18, CCDC25, CCHCR1, CCL3L1, CCNI, CCR1, CD34, CD44, CD58, CD79B, CD83, CDAN1, CDC20, CDC37, CDK6, CDSN, CENPA, CENPM, CES3, CHD9, CHIC2, CHID1, CHMP5, CHRNE, CHRNG, CHST1, CHST2, CITED2, CKB, CKM, CLASP1, CLDN3, CLDND1, CLEC12A, CLK1, CLNS1A, CLSTN1, CMIP, CNBP, CNDP2, CNIH1, CNOT1, COL11A2, COL12A1, COL16A1, COL2A1, COL5A2, COL9A1, COL9A2, COMMD8, COQ9, COXFA4, CRH, CSK, CSNK2A1, CSNK2A2, CSNK2B, CTC1, CTNNBL1, CTSD, CUL4A, CUL4B, CWC15, CYBB, CYP3A4, CYTH2, DAXX, DAZAP2, DDAH2, DDIT4, DDX21, DDX3X, DDX6, DEK, DHCR7, DHPS, DHX34, DIPK1B, DMBT1, DNAJB6, DNAL4, DPF1, DUSP15, EBAG9, ECHS1, ECI1, ECM1, EEF1B2, EEF1G, EEF2, EFCAB14, EFNB3, EGLN2, EIF2S3, EIF3A, EIF3H, EIF3M, EIF4B, EIF4G1, EIF4H, EIF5, ELL3, ENO1, ENTPD8, EPCAM, ERAL1, ERP29, ESAM, ESR1, EVI5L, EVL, EWSR1, F11R, F3, FAF1, FAM162A, FAM32A, FARSA, FASN, FBLN5, FBN2, FBXO2, FBXO9, FCN1, FDFT1, FGD2, FHIP1B, FKBP4, FKBP8, FKBP9, FLI1, FLII, FLNA, FLOT1, FLOT2, FOLR1, FOSL1, FTH1, FUCA1, FURIN, FUT1, FXR1, G6PC1, GAPDH, GASK1B, GAST, GCN1, GFRA1, GJA1, GLB1L, GMIP, GNA11, GNAS, GNB1, GNL1, GPANK1, GPAT3, GPER1, GPR107, GPR160, GPS1, GPSM2, GRAMD1A, GRB2, GRB7, GRSF1, GSN, GSS, GTF3C2, H1-10, H2AZ1, H3-3A, H3-3B, HBP1, HDGF, HEMK1, HEXB, HGH1, HLA-DQB1, HMGCS1, HNRNPA1, HNRNPA2B1, HNRNPR, HNRNPU, HNRNPUL1, HOXD10, HOXD3, HPCA, HRH2, HSP90AA1, HSP90AB1, HSPA1A, HSPA5, HSPD1, HYOU1, IBSP, ID2, IKZF3, IL17RB, IL1A, ILRUN, IMP4, INKA1, INPP5D, IPO11, IPO9, IRAK1, IRF5, ISCA1, ISG20, ITGA3, ITGB2, ITIH2, ITIH4, ITM2C, IVNS1ABP, JMJD6, KANK1, KATNB1, KCNB1, KCNIP3, KCTD12, KCTD9, KDELR2, KDM3B, KIF21A, KMT5B, KPNA1, KRR1, KYAT1, L1CAM, LCMT1, LGTN, LHCGR, LPCAT3, LPP, LRCH1, LRP6, LRRC45, LRRC4C, LYL1, LYPLA2, M6PR, MACF1, MAOB, MAP3K12, MAP3K5, MAP3K7, MAP4K1, MAPK10, MAPK6, MASP2, MBNL1, MCM4, MCTP2, MDC1, MEA1, MED10, MEF2C, MEF2D, MEPCE, METTL3, MFN2, MGAT4B, MGST1, MLLT3, MLYCD, MORF4L2, MPDZ, MPG, MPP1, MPZ, MRPL37, MRPS18B, MSX2, MTA2, MTHFD1L, MYH10, MYL6, MYOG, MYOT, MYOZ1, NACA, NAGA, NAV3, NCF2, NCOA7, NDRG2, NDRG4, NDST2, NDUFB11, NECAP2, NES, NFKBIA, NFKBIL1, NGB, NID1, NIFK, NINJ1, NKX2-1, NKX3-1, NLGN4X, NOAZFP, NPC1, NPM1, NR4A1, NRBP1, NRM, NSA2, NSUN2, NTRK3, NUB1, NUCLEOLIN, NUDC, NUDT16, NUDT4, NUP153, NUP54, NXNL2, OLFML3, OR1M1, OTC, PA2G4, PABIR2, PABPC1, PAFAH1B3, PAK2, PALLD, PARP10, PATZ1, PAX6, PBX2, PCBP1, PCDHGC3, PCID2, PDCD7, PDGFB, PDHA1, PDIA2, PDLIM1, PFN1, PHLDA1, PIAS1, PIAS3, PKIA, PKM, PKN1, PLD2, PLOD3, PLP2, PLXND1, PNRC2, POLR2B, PPARD, PPFIBP1, PPIL1, PPM1A, PPM1H, PPP2R5A, PPP2R5C, PPP4C, PPP4R3B, PPP6R2, PPT2, PRDX1, PRDX3, PRELID1, PRF1, PRKACB, PRKAR1A, PRKAR2B, PROC, PROM2, PRPF38B, PRPF39, PRPF40B, PRPSAP2, PRR3, PRSS16, PRTFDC1, PSAP, PSG4, PSIP1, PSMA7, PSMB3, PSMC3, PSMD4, PTBP1, PTMS, PTOV1, PTPN22, PTPRC, PWP2, QPCT, QTRT2, R3HCC1, RAB5A, RAB5C, RAB6A, RAD23A, RAE1, RALGDS, RANBP2, RANGAP1, RARS1, RDX, RET, RETSAT, RFX1, RHOT2, RING1, RIOK3, RLIM, RNF10, RNF115, RNF167, RNF5, RNF7, RPE, RPL11, RPL17, RPL23, RPL28, RPL3, RPL34, RPL36, RPL36AL, RPL37, RPL37A, RPL4, RPL5, RPP21, RPS12, RPS19, RPS23, RPS24, RPS25, RPS3A, RPS6KB1, RPSA, RTCB, S100A1, SAMSN1, SAR1A, SARAF, SART1, SCARB1, SCG2, SCNM1, SCP2, SEC14L1, SELPLG, SEMA4C, SERBP1, SERPINI1, SET, SFMBT1, SFSWAP, SFTPA2, SH2D1B, SH3RF2, SHC1, SIGMAR1, SIPA1, SIRPA, SLC13A4, SLC19A2, SLC22A7, SLC25A38, SLC26A11, SLC29A3, SLC35F5, SLC38A1, SLC39A13, SLC5A11, SLC7A4, SMC3, SMG6, SMPD2, SMPDL3A, SMTNL2, SMUG1, SNF8, SNRNP200, SNRPA, SNRPG, SNRPN, SNX10, SPARCL1, SPOUT1, SPPL2B, SPTAN1, SPTB, SPTBN4, SRCAP, SREK1, SSH3, ST18, ST3GAL3, ST8SIA4, STAP1, STAT5B, STK17A, STRAP, STUB1, SUMO3, SURF2, SYNGR1, SYVN1, SZT2, TAP2, TASOR, TBC1D10B, TBC1D7, TBCC, TBCE, TBKBP1, TBL3, TCIRG1, TEAD2, TENT5A, TEX261, TGM1, THAP2, THBD, THG1L, THUMPD3, THYN1, TIMD4, TIMP2, TJP1, TLN1, TMBIM1, TMCO1, TMEM131L, TMEM150A, TMEM38A, TMEM42, TMEM59, TMTC4, TMX3, TNFRSF25, TNK1, TNKS2, TNNI3, TNNT3, TNPO3, TOMM20, TOMM7, TOR1A, TOX2, TPI1, TPM2, TPM3, TPT1, TRAM2, TRAPPC4, TRDN, TREM1, TRIB2, TRIM16, TRIM21, TRIM26, TRIM3, TRIO, TRPM7, TRRAP, TUBA1A, TUBB, TUBB2A, TUBG1, TUBGCP6, TXN, TYMS, U2AF1, UBA1, UBA52, UBE2G1, UBE2O, UBE2Q1, UBQLN1, UCHL5, UCP2, UNC45B, UNC5C, UST, VAV1, VCL, VPS11, VPS13D, VPS26C, VPS29, VTN, WASF3, WDFY3, WDR37, WDR83, WFDC2, WHR1, XBP1, XPO1, YBX2, YIPF3, YY1, ZBTB1, ZDHHC1, ZFAND6, ZFP2, ZFP36L2, ZFP91, ZFPL1, ZFYVE27, ZMAT2, ZMIZ1, ZNF2, ZNF395, ZNF512, ZNF644, ZNRF1, ZYX

Column: 1471-2164-14-894-S3.docx-0-Gene
Caption: were analysed by real-time quantitative polymerase chain reaction (RT-qPCR) for 19 genes (Additional file **3**)  Additional file 3Sequences of the primers used for the RT-qPCR  Click here for file
Genes (17): ADGRG1, ALOX12, CCR1, CHIC2, DDIT4, DEK, FDFT1, GATM, GMFB, GNLY, GZMB, IL10RA, NCR1, PLAGL2, RPL23, RPS24, SCARB1
